Gene lists read by software from the paper's tables and supplementary files (Rummagene). Names were converted to human gene symbols, whatever the organism studied; row order is not kept.

Genes (10): ATP13A2, DNAJC6, GBA1, LRRK2, PARK7, SH3GL2, SYNJ1, TMEM175, USP24, VPS35
Column: fnagi-17-1678460.nxml-TABLE_1-Gene

Paper: PMC12679300
